Paper: PMC9494629
Source: Rummagene, which extracts columns of genes from supplementary tables. Genes are given as human symbols even where the study used another organism, and not in the table's order.

Column: ol-24-04-13494.nxml--Gene_symbol
Caption: relative mRNA levels were calculated using the 2−∆∆cq method (59). Primers (sequences provided in **Table I**)  Sequences of the primers usedCCNA1CCNA2CCNB1CCNB2CCNB3CCNCCCND1CCND2CCND3CCNE1CCNE2CCNFCCNG1CCNG2CCNHGAPDH
Genes (16): GAPDH, CCNG2, CCNE1, CCNB2, CCND3, CCNG1, CCND2, CCND1, CCNF, CCNE2, CCNB1, CCNA1, CCNB3, CCNC, CCNA2, CCNH
